Paper: PMC8818687
Source: Rummagene, which extracts columns of genes from supplementary tables. Genes are given as human symbols even where the study used another organism, and not in the table's order.

Column: fmed-08-812278.nxml--Unnamed_0
Caption: hub genes according to the degree score generated by the plugin CytoHubba (Figure 2C; **Table 2**)  Hub genes with higher degree of connectivityFN1TIMP1SERPINA1COMPPROS1MMRN1KITTNFRSF11B
Genes (8): COMP FN1 KIT MMRN1 PROS1 SERPINA1 TIMP1 TNFRSF11B
